Paper: PMC10875767
Gene lists read by software from the paper's tables and supplementary files (Rummagene). Names were converted to human gene symbols, whatever the organism studied; row order is not kept.

Column: 12864_2024_Article_10049.nxml-Table_1-Xenopus_laevis
Genes (11): BMP2, GDF2, BMP15, BMP6, BMP1, BMP5, GDF11, BMP10, BMP4, GDF5, GDF6

Column: 12864_2024_Article_10049.nxml-Table_1-Homo_sapiens
Genes (13): BMP2, GDF11, BMP10, BMP15, GDF5, BMP6, BMP4, BMP5, GDF2, GDF6, BMP7, BMP1, GDF7
